Paper: PMC10101291
Gene lists read by software from the paper's tables and supplementary files (Rummagene). Names were converted to human gene symbols, whatever the organism studied; row order is not kept.

Column: medi-102-e33212.nxml--Gene_symbol
Caption: were selected for molecular docking verification, namely quercetin, kaempferol, luteolin, and baicalein (Table 5). IL-**6**  Docking results of active ingredients and key targets (kcal/mol)IL-6VEGFAEGFRMAPK8CCND1CASP3FOS
Genes (26): APOB, APP, AR, CASP3, CASP8, CASP9, CAV1, CCND1, CD44, CYCS, DECR1, EGFR, ESR1, FOS, HIF1A, ICAM1, IL6, MAPK8, MCL1, MDM2, MYC, NOS3, PPARG, RELA, VCAM1, VEGFA

Column: medi-102-e33212.nxml--Category
Genes (9): CASP3, CCND1, DECR1, EGFR, ESR1, FOS, MAPK8, MYC, VEGFA

Column: medi-102-e33212.nxml--Rank_method_in_Cyto_Hubba
Genes (10): CASP3, CCND1, DECR1, EGFR, ESR1, FOS, IL6, MAPK8, MYC, VEGFA

Column: medi-102-e33212.nxml--Unnamed_2
Genes (9): AR, CCND1, EGFR, ESR1, FOS, IL6, MAPK8, MYC, VEGFA

Column: medi-102-e33212.nxml--Unnamed_3
Genes (9): CASP3, CCND1, DECR1, EGFR, ESR1, FOS, MAPK8, TNF, VEGFA

Column: medi-102-e33212.nxml--Term
Genes (7): CASP3, CCND1, EGFR, FOS, IL6, MAPK8, VEGFA

Column: medi-102-e33212-s001.txt--Gene_Symbol; medi-102-e33212-s002.txt--Gene
Genes (157): ACACA, ACADM, ACHE, ACOX1, ACP3, ADH1A, ADH1B, ADH1C, ADRA1A, ADRA1B, ADRA1D, ADRA2A, ADRA2C, ADRB1, ADRB2, AHR, AKR1B1, AKR1C3, ALOX5, APP, AR, BACE1, BCL2, CA2, CASP7, CAT, CCL2, CCNA2, CDK1, CDK2, CDK4, CHEK1, CHRM1, CHRM2, CHRM3, CHRM4, CHRM5, CHRNA2, CHRNA7, COL1A1, COL3A1, CTRB1, CTSD, CYCS, CYP1A2, CYP2B6, CYP3A4, DECR1, DPP4, DRD1, DRD2, DRD3, DRD5, ECE1, ECI1, EGF, EGFR, EGLN1, ESR1, ESR2, F10, F2, F3, F7, FASN, GABRA1, GABRA2, GABRA3, GABRA5, GABRA6, GJA1, GOT1, GRIA2, GSK3B, GSTM1, GSTM2, GSTP1, H6PD, HMGCR, HMOX1, HSD17B4, HSPA5, HTR2A, HTR2C, HTR3A, IFNG, IL1B, IL2, IL6, INSR, JUN, KCNH2, KCNMA1, KDR, LACTB, LTA4H, LYZ, MAOA, MAOB, MAP2, MAPK1, MAPK14, MAPK8, MET, MGAM, MMP1, MMP2, MMP3, MPO, NCOA1, NCOA2, NOS2, NOS3, NQO1, NR3C1, NR3C2, ODC1, OPRD1, OPRM1, PDE10A, PDE3A, PGR, PIK3CG, PIM1, PLAT, PLAU, PNP, PON1, POR, PPARD, PPARG, PPP3CA, PRKACA, PRSS1, PTGER3, PTGS1, PTGS2, PTPN1, PYGM, RB1, RXRA, RXRB, SCN5A, SELE, SLC6A2, SLC6A3, SLC6A4, SOD1, SULT1E1, THBD, TNF, TOP1, TOP2A, TP53, VCAM1, VEGFA, XDH

Column: medi-102-e33212-s004.txt--BC
Genes (138): ACACA, ACADM, ACHE, ACOX1, ACP3, ADH1A, ADH1B, ADH1C, ADRA1A, ADRA1B, ADRA1D, ADRA2A, ADRA2C, ADRB1, ADRB2, AHR, AKR1B1, AKR1C3, APP, AQP1, AR, CA2, CASP7, CAT, CCNA2, CDK1, CDK2, CDK4, CHEK1, CHRM1, CHRM2, CHRM3, CHRM4, CHRM5, CHRNA2, CHRNA7, CTRB1, CTSD, CYCS, CYP1A2, CYP2B6, CYP3A4, DECR1, DPP4, DRD1, DRD2, DRD3, DRD5, ECE1, ECI1, EGF, EGFR, ESR1, ESR2, F10, F2, F3, F7, FASN, GABRA1, GABRA2, GABRA3, GABRA5, GABRA6, GJA1, GOT1, GRIA2, GSK3B, GSTM1, GSTM2, GSTP1, H6PD, HMGCR, HMOX1, HSD17B4, HSPA5, HTR2A, HTR2C, HTR3A, IFNG, INSR, JUN, KCNH2, KCNMA1, KDR, MAOA, MAOB, MAP2, MAPK1, MAPK14, MAPK8, MET, MGAM, MMP1, MMP2, MMP3, MPO, NCOA2, NOS2, NOS3, NQO1, NR3C1, NR3C2, OCA2, ODC1, OPRD1, OPRM1, PDE10A, PDE3A, PGR, PIK3CG, PIM1, PNP, PODXL2, PON1, POR, PPARD, PPARG, PPP3CA, PRKACA, PRSS1, PTGER3, PTGS1, PTGS2, PTPN1, PYGM, RB1, RXRA, RXRB, SCN5A, SOD1, THBD, TNF, TOP1, TP53, VCAM1, VEGFA, XDH
